Source: Rummagene, which extracts columns of genes from supplementary tables. Genes are given as human symbols even where the study used another organism, and not in the table's order.

Genes (24): SEL1L, AP5M1, PPM1A, PAPOLA, TRAPPC6B, SNW1, DCAF5, ACTR10, GOLGA5, ATL1, TMED8, ZFYVE1, JKAMP, SOS2, SNX6, SPTLC2, EXOC5, ZNF410, VIPAS39, ZC3H14, SLC39A9, SETD3, EXD2, WDR20
Column: JDN-86-0-s001.docx-3-Gene

Paper: PMC13574531
